Gene lists read by software from the paper's tables and supplementary files (Rummagene). Names were converted to human gene symbols, whatever the organism studied; row order is not kept.

Genes (21): ADM BCAT1 DNAJB1 DVL1 GNPTAB GTF2IRD1 HK2 KCNE2 MAPK7 MLST8 MLXIP MTMR1 MYL5 PARP1 PIGO RASA4B RASD1 TNFRSF25 TP53 USE1 WDR33
Column: Table_4.xlsx-Pathways-SymbolsSigDown
Caption: TRAIL (synonym name TNFSF10) annotated with the KEGG pathway apoptosis in HG samples ( **Table S4**)  Click here for additional data file

Paper: PMC8899024
